Source: Rummagene, which extracts columns of genes from supplementary tables. Genes are given as human symbols even where the study used another organism, and not in the table's order.

Genes (24): TF, CXCL2, CCL2, AIF1, CCR5, ANXA1, CTSC, BTG1, CEBPB, XCL1, CXCR4, SERPINE1, MT-CO2, BTG2, IL1R2, PLAUR, PLAT, CDKN1A, IL1B, LAT, IL13, GBP2, IL6, FGA
Column: cc2901.nxml--Unnamed_1
Caption: MAPPFinder tool developed by the PGA-BayGenomics Center (Fig. 1). The MAPPFinder analyzed total of 13**2**  Candidate genes in acute lung injuryGene symbolIL1BIL6TFPAI1COX2IL13?VNT?MSPPLAURPLATFGACEBPBPAR-2?KLKB1CCL2IL8RCXCL2CCR5ANXA1EBMPGBP2CTSCIL1R2CDKN1ABTG2BTG1PAP2?IGFBP6CXCR4XCL1AIF1LAT?CD79B

Paper: PMC1065043
